Paper: PMC13630001
Gene lists read by software from the paper's tables and supplementary files (Rummagene). Names were converted to human gene symbols, whatever the organism studied; row order is not kept.

Column: jitc-14-9-s002.pdf-1-CD8A
Genes (12): CCR7, CD4, CD69, GNLY, GZMB, GZMK, IL7R, LAG3, LEF1, MKI67, SELL, TCF7
